Paper: PMC2640357 (part 10 of 10)
Gene lists read by software from the paper's tables and supplementary files (Rummagene). Names were converted to human gene symbols, whatever the organism studied; row order is not kept.

Column: 1471-2105-10-42-S1.xls-Sheet1-Meta_list
Genes (1928): PDCD6IP FUNDC2 OAZ1 RAB5IF KHDRBS1 DNAJA1 CAPZB LAPTM4A RPS27L B3GALT6 C19orf53 NDUFAF5 ARMCX6 ARHGAP17 GNG5 PSMD1 RPL35A RASGRP4 ATP5PF GGNBP2 RPS10 COMMD7 SRP68 STK35 PEF1 SLIRP PARP16 UBE2NL DHX16 GNA12 DUSP22 ATG4A CIAO2A RPA2 RRP36 RPL18 COX5A STUB1 UBE2D3 DPP8 PSMB5 ATP5MC1 SERP1 NRM EIF2S2 KGD4 CHTF8 HAX1 MORF4L2 GJD4 GLRX5 EIF2AK1 POP7 GNAI2 CLP1 FOXP2 ARPC2 ERP44 USP9X SND1 RPS9 MRPS33 TNIP2 TMBIM4 RAB21 CCDC12 PARL CBX1 SLC23A3 ATP6V0C RSRP1 EPHA8 DHX33 TM9SF2 MICOS10 PPP4R1 RBM22 HECTD3 HDGF ATP5MF SARAF MYOZ2 CD81 SELENOF RPL7A AP3S1 MTCH2 PANK2 PITX3 RBPJ MUTYH LONP1 VAT1 DCTN2 PIP4P1 CCDC38 FAM8A1 MTMR14 TEX10 GPX1 DCP1A BCL10 MRPS22 ZC3H11A PABPN1 CPSF4 RPL17 TRMT5 YJU2B EI24 TBC1D15 DSTN DAZAP1 MYDGF CCT3 SFPQ C6orf47 GNPDA1 RPP21 COX5B MYL6 NDEL1 TTC1 KIAA0930 SLC61A1 RPS2 RPL10A GGA1 HNRNPF VPS26A CLINT1 DYNLL1 TMEM87A RTF1 COX4I1 IFITM3 UBE2A NOA1 FAM193A RPL12 INPPL1 TIMMDC1 ANKRD13A FHIP1B CYSTM1 ATP6V0E1 IMP4 OXSM PADI1 MRPL46 SCAF8 PPP1R15B ACTR3 CDIPT COPZ1 HMGN2 SEPTIN7 CFAP298 NELFB RAB11FIP5 ITGB1 MRPL53 ATIC COPS2 ZDHHC6 USP4 PLSCR3 CTSA RAB35 SRPRB NDUFB5 ZMIZ1 COX6A1 PRDX5 NCOA4 TSLIG1 STRIP1 TMEM43 ANXA7 MRPS5 COPS7A RBBP7 RNF11 CKLF ACBD6 RPS20 COPS6 GPKOW NR0B1 IER3IP1 DDX31 ZNF207 ABHD4 UGP2 GTF3C6 JAK1 PFDN5 ABHD16A GOLGA5 EXOSC1 RWDD4 GAR1 EMC4 ZMPSTE24 RAB5B SLC39A3 NUB1 SRRT CCT4 LTA4H STRADA RBM39 WDR81 BTBD10 SLC6A20 SRP14 EIPR1 NDUFB6 HMGCL RPS3A TAB3 COPRS GLG1 TRUB2 AGPAT1 PTPA CYB5R3 BOD1 PCDH18 FBXO42 KLHL18 MIER1 H3C7 PPIH IFT172 WDR45B EIF3D GTF2B ETF1 INTS5 MUL1 MUS81 ZNHIT3 AP3D1 NDUFB3 ZNF703 GLOD4 MBL2 PPP1R7 SUMO4 EXOC3L2 EIF2B4 UBL5 PNMA1 ZNF771 EIF3M TBC1D10A GNL3 PSMG3 UQCR10 UBAC1 IFI27L1 NDUFA10 GABARAPL2 SPCS1 NAP1L4 C12orf57 COX7B ZNF213 PLEKHJ1 TRPT1 TMEM41B KIAA1191 LHFPL2 CHMP1A WDR37 CYB561A3 TPT1 RAMAC EXOSC10 ZMYM4 RAB8A MRPL54 SIRT6 SCG3 ANXA4 ZMYM3 ZNF76 MAP3K11 EEF1D SNAPIN RAX2 ATP5IF1 GDPD2 FIBP PHAF1 INIP CHD8 NDUFB1 TSC1 RPS28 SERINC1 BLOC1S4 SVBP MRPS9 MALSU1 LRP10 TSPO ZNF574 JDP2 PPP1R11 FHIP2A RNF13 SRSF4 METTL5 SNRNP70 CCND3 RHOA RPP38 VARS2 NOP58 HSBP1 MAPK1IP1L MIF ADPRS TMEM150A POLR1H DNAJB11 PRR13 GTPBP1 RPL27A YY1AP1 TCEA1 TCF20 RNF34 CUEDC2 SLC35B2 CALM2 RHOG NDUFA12 ATP13A1 ERGIC3 HLA-A CMTM6 TMSB10 AHSA1 SELENOK ALG5 CHCHD3 NIBAN2 UBAP1 OR4D10 QRICH1 VAMP7 TCF12 WIPI2 NDUFB2 AAMP XPC SGPL1 SNRPB2 PSMC6 RRAGC UBQLN2 C1orf35 ANXA11 RPS25 ERH ATP5F1B FKBP2 ALKBH6 TRAPPC3 IKBKG TOMM70 NDUFA1 SNUPN PTTG1IP ARHGEF18 IMMT DUSP23 CTDSP2 DEDD2 BCKDK FBXW5 TM2D3 MSTN ANAPC15 TTC17 NCSTN ARHGAP1 TTC31 RPS3 CD63 SIRT2 RNF135 UFC1 PLOD3 COX7C DDX47 MAEA SLTM FOXJ2 AFTPH MRPL14 PRCP PRDX3 MAT2B PIAS1 RPL36AL ZFAND5 TXNDC5 ADSS2 MED10 USF2 NARS1 TSG101 SETD7 SYDE1 CTDSP1 SRP19 LARP7 MTX1 RPS15A GTPBP6 RPL18A SURF1 ZDHHC5 MYH9 LAMTOR2 RPL9 CCT7 YWHAQ SPRED1 ARL8B RPL24 LAMTOR1 FAF1 CS TRPC4AP ZNFX1 CCDC90B TNPO2 USP7 SIN3A MOSPD3 UTF1 PIH1D1 MTHFD1 DDRGK1 CYREN PSMB7 TDP2 MOGS PNPLA8 MRPL51 OR4D2 GSTO1 ARL6IP5 VPS25 KLHL22 ITM2B CUL1 DYNLRB1 SAT2 HMBS NRDC PLIN3 EEF1A1 DAD1 NUDCD3 SEC61A1 FBXO34 IER2 UBQLN4 COMMD9 OPALIN NCKAP1 SACM1L NACA PSMD2 HINT2 CLASRP TOMM34 UIMC1 NXF1 PPP2R2A PRDX1 RAD23B GOLM2 UQCRC1 RNF167 RNF130 TMED10 MRPL16 SEPTIN9 ZCCHC17 COX14 PTDSS1 ACSS2 RPL19 RNF103 COX7A2 RPLP2 NCOA6 LACRT UFD1 OR4D1 SNRPC BMS1 COPB2 BABAM1 SRSF9 MED29 NFKB1 TMEM147 BRMS1 HSD17B7 MRPL21 HBP1 PTGS2 TBC1D9B ZW10 PCK2 RPS8 TMEM38A NDUFB8 MAZ PIK3R4 CMTR1 CDC123 GPBP1L1 MRPS35 MCU RTN4 UBE2I MRM2 TMED3 RTL6 DPCD GRHPR GIPC1 VIM TRAP1 CLK2 TBL2 YWHAB ASNSD1 SART1 EIF2A KLHL8 YY1 F8A1 SMCP HNRNPK AXIN1 AGAP3 TMED9 PSMA1 HDLBP CCDC92 ABCF1 THAP7 RPL30 TSPAN14 SLC35D4 GSTK1 SNRPA SF3B2 HYOU1 ZFYVE27 CCDC9 NUP107 ARPC5 VPS28 HDHD2 GORASP2 NIPA2 IFI27L2 DDX42 ZBTB4 TALDO1 ABHD17A SUPT16H NUDC CRELD2 HADHB BLOC1S1 CPA5 CKAP5 BTF3L4 PPP2R5E IRF2BPL NOL7 CYFIP1 HK1 AMPD2 RPS19 BRK1 ITPA NOSIP LZTR1 GNB2 MRPS27 ASXL2 EBPL RPS12 ILKAP SYVN1 RUFY1 STK25 PSMB6 GALNT11 NELFE MPST GOLGB1 ZCRB1 DNPEP H3C12 FOXJ3 PRDX6 WDR12 NUBP2 EIF4E2 GRN MED19 LSM7 EDF1 HIGD2A UQCRC2 CAMLG NAGK PEX14 NELFCD CRTC2 RNF4 CALCOCO1 YME1L1 SF3B5 DPY19L3 KIFBP EIF4B PIM3 SUFU TUBB4B PMF1 SUMO2 POMP OXA1L RMDN3 LSM14A TMEM184B GPBP1 CABP4 ARF1 SLC25A5 RABAC1 RSPRY1 NIF3L1 IAH1 RHOC UQCR11 EEF1G PSMD9 TMEM167B RPAIN TBC1D14 TNPO1 TMEM42 TOMM7 COMMD1 LAS1L UBA1 NECTIN2 DNAJA3 NBPF3 HNRNPC RPS27 PCED1A MKNK1 LETMD1 POU4F1 MLH1 SEC62 RPL26 SH3GL1 UTP14C SLC5A9 ZNF627 RNF149 ZBTB5 HYPK COPS3 ARCN1 TBC1D2B MEPCE BBS2 TMEM234 FAM32A PDCD10 CSK RPS15 EMC6 PSME1 OSTC HNRNPDL KDSR TOMM20 KRTAP5-8 BABAM2 RIOX1 YWHAG RPS21 FLOT1 CCDC127 KDM4D NFE2L2 ETHE1 SCAMP2 WDR26 SCP2 SLC38A2 EIF1 H2AZ2 RNF220 SCAP SNRPF CIAO2B MCTS1 R3HDM2 SDCBP SLC41A3 PSMA2 NSRP1 CCT8 RAB13 GOLPH3 RING1 POLR2A ZP4 IFNA6 NDUFA11 SKP1 TRMT112 POLR2I RAPSN TSR2 PSMA5 NIPSNAP2 SCGB3A2 PREB ZMIZ2 BLCAP ZFPM1 SPINT2 RPL35 PLRG1 ZC3HC1 MRFAP1 SRP9 FEZ2 HPF1 COMMD3 TRIM26 ARL2BP PRM2 MXD3 PPP2CA RMC1 TRIP4 ZRANB2 H3C1 CLIC1 RGL2 CSDE1 CNDP2 PEBP1 KDM3A RPL29 MMS19 RAB10 CLPTM1L PINK1 HECA SEC61B MFF POLE4 ZNF263 EPC2 HMGXB4 EXOC1 MRPL20 BTF3 PRAP1 ADRM1 UBB ANP32B XKR8 EID2 RPF1 XKR5 AUP1 PPP2R1A MMADHC NAA30 AAR2 ARHGEF1 TTR LSM6 PARP6 TRAPPC8 KARS1 VPS37C SRSF11 PDCL3 ISCA2 MICU1 TMEM248 RNF185 RPL36A TARBP2 PSMB4 ATF4 TBC1D23 UBE2Q2 SS18L2 HNRNPR NCOR2 ECD RPS6KA4 RPS6 METTL9 EHD4 ZNF2 PLA2G2D CHD2 TAF13 NDOR1 GSG1 RPS4X ESYT1 GNPAT TAF5L ZNF146 DCTN3 GIT1 NDUFB10 ZMAT2 SEC22B OR11L1 DCP1B HNF1B DTX3L LCMT1 POU6F2 PMS1 NUP214 C14orf119 GORASP1 CYB5D1 FBXL12 ZDHHC1 PDHA1 NIT1 DENND10 EFTUD2 SLC25A20 EXOSC7 ECH1 NDUFA13 PFDN1 SUSD6 CLOCK SERTAD1 RUSC1 SMIM7 FAM53C SNX5 TRA2A EIF2B5 CNPY2 ARPC5L ITPRIPL1 COQ5 SCFD1 RBX1 FN3KRP DDB1 ADIPOR1 PUM1 PSMD6 PUF60 EIF4A2 ANKS1A TRAPPC4 IL17RA RTRAF PLAAT5 BRAT1 B2M SDC3 KCNJ4 ROMO1 BCAP31 RABEPK CDK5RAP3 SMPD4 SECISBP2 C2orf15 RNF5 HSP90AB1 VBP1 EIF4H IGBP1 EIF3G ATP5F1C BCKDHA FTH1 MICOS13 TAF10 CDC16 FAM156A TSEN34 IFNGR2 H3-4 DRG1 ALS2CL ATP5F1E PTP4A2 SEC61G FRMD1 MARCHF9 USP11 UBXN2A RPL26L1 ALDH9A1 APOA2 BUD13 DDX1 FBXO7 BANF1 GLO1 TMED1 OS9 ADH4 SLC12A9 ECHS1 RILP STARD7 AAAS MADD HNRNPA0 STK24 JAGN1 RAP2B HARS1 TSPYL1 CWC15 PITX2 TUBA1B ZC3H15 NSMCE1 SLC3A2 SRP54 CAPNS1 ARV1 RPL5 BAG6 TPI1 DNTTIP2 ATP1B3 TBCC UBR4 MAP7D1 PEPD BFAR PABPC3 CSNK2B ZNF212 SNRPD3 MTA3 NDUFS6 OR52M1 THOC7 RNF40 FIS1 H3C10 RPUSD1 PNPLA1 RPS26 MANBAL ATP6V1E1 ZNF384 RANBP2 C1orf122 ACAD9 HELZ RPRD1B ALKBH7 FBXL3 EIF4G2 SEC11A SLC25A39 ILK SSR2 CHST14 RAB1B SMNDC1 ATP5MG FUBP1 SQOR UNC50 FBXW4 AKT2 CFL1 PRPF8 INTS11 RPS29 VPS4B TBC1D10B GTF2H5 UQCRH ZNF260 COQ10B MYO1C UBE2E1 NGDN YTHDF2 PHF13 MTIF2 TLNRD1 KRTAP2-4 COA3 MGST3 TRIM44 RSL24D1 KCNH3 ARL6IP4 MAP3K10 MTX2 FAU PSMC2 MRPL36 CIAPIN1 MPRIP PFDN2 MRPL41 RABGAP1 PMPCB PRKACA ARAF MORF4L1 ACTR1B TXNDC17 NDUFS5 ACTG1 PIGG TRIM11 SSNA1 TRMT10C SNRPD2 MTREX NDUFB11 CAP1 ZNF143 SRRM1 NAT10 OAZ2 RNF7 YTHDC1 FAM181A MTPN NAXE AKR1A1 ZNF638 CHPF MYL6B TUFM HADHA NOP10 AARS1 EIF1B TPRKB FKBP3 DBI DDX5 MPC1 TOR1A RPL3 TAF6 UBE2Z RPL13A RPS23 C5orf15 ZFAND3 HSPA5 DUSP12 LRPPRC MAU2 FGF3 TP53BP1 SLC20A1 TSTD2 DNAJC8 RRAGA KRTCAP2 ATP2A2 PPP6R1 DPM1 RPL21 CGGBP1 KIAA2013 EIF2B3 MFN2 MLLT1 OR51L1 SUN1 NDUFC2 ATP6V0B TMEM9B CMPK1 NMUR2 H3C6 IQSEC1 ATP5MK SERF2 MRPS18B RFX1 DUSP18 PTMS DIABLO ANKRD54 TAS1R1 INTS10 SCNM1 SQSTM1 HMGN1 CAD TCTN3 PTCD1 PSMB1 SNRPE ZNF790 TCF25 GPN1 RPS5 BRD9 NFKBIA SEC13 UBP1 MYADM VPS72 PCBP1 ZDHHC7 CZIB BUD31 TRADD UQCRFS1 PARP4 CHMP2A VKORC1 AP3B1 DDX21 ANKRD17 CCNQ PFN1 STX8 BTBD6 AP2M1 SNX6 LMBR1L NGRN DDX46 CNTROB SLC25A42 TYW3 C1orf52 CERS5 UXT STX18 SNRNP200 SLC35A4 DUT NAIF1 HMGN3 NDST2 SDHA MDH1 MRPL17 CDK2AP1 BUD23 COPS4 NSA2 RIC8A RPL6 AMY2B COX6B1 AHCYL1 ANKHD1 ZNF451 RBM23 TMEM14C RPP25L SPSB3 USP3 GLB1 ATP5MJ MTIF3 RBM15B WSB2 VAMP8 SNW1 MKRN1 CARMIL3 UBA3 ANAPC4 HDAC1 TMX2 CNN2 EXT2 SRSF5 TARDBP APEX1 VCF1 HOXD3 CLTA BEST4 LAMTOR3 ATP1A1 CTDNEP1 SLC66A2 MTCH1 EIF2B2 HAUS4 GUK1 DCTPP1 ZNF766 MRPS26 RPL27 STX4 VPS16 DNAJC9 SRSF7 RPS14 R3HCC1L CLTC RER1 CTBP2 NKAPL KIR2DS4 GNPTG TNFRSF1A HEXB HNRNPAB MRPS14 RPL34 RMP64 RPLP1 PHB2 MYO9A NEDD8 PITPNB H3-7 BRI3 TUBA1C COX7A2L SYF2 MED11 SGSM2 RPL31 FCHO2 CNOT1 NFE2L1 UQCRB RBM10 FUBP3 AURKAIP1 SPTAN1 CHD3 PPCS HSPA1A COX10 SRSF3 CNIH1 ARFGAP2 ZNF410 SPG21 LRRC47 CRLS1 PRICKLE4 RPP30 TBPL2 PSMC5 MATR3 ALDOA IRAK1 TMEM59 HSPA8 MEA1 ELOF1 KANSL1 TMEM258 IARS2 MRPS24 TRIM28 FAM120A TERF2 POP5 UBA52 TTLL5 SNU13 CYCS ANXA2 NUBP1 PSMA3 RAP1B FAM162A ANXA5 HNRNPA1 MAPK3 SLC25A6 GPS2 TNIP1 TXN MRPL57 VPS52 ARL8A SELENOS MZT2B POLR2L LDHA ANAPC1 SLC30A3 IPO13 FNBP4 VPS35 HPS6 RPN2 CLSTN1 UTP6 TOP2B PCID2 TPPP2 DENND5A ATRAID SPSB4 SKIC2 ZNF32 EIF3B POLR2H GHITM CXXC1 EIF4A1 DYM RCC2 SF3A3 SSR4 UBC GTF2IRD1 PRPSAP1 TXNDC12 CHCHD2 LSM10 USP40 PDHB ZNF665 WBP1L SHOC2 ZSCAN21 PDZD11 URGCP TXNDC9 NECAP2 ATP5MC3 EEF2 CEP170B HCFC1 TMEM138 STAMBP RPL37 COX20 PSMC1 PARK7 PSMB2 DHX15 FBL SLC35B3 CD276 ZNF444 COG2 PSMA4 NDUFA2 HAT1 OSBPL9 MRPL3 SF3B6 GAK XPO6 UBE2R2 IGSF8 MANF SMARCC2 ZRSR2 SUCLG1 ACVR1B RARS1 NDUFA6 MGRN1 VPS4A WDR73 TXNL1 HERPUD1 RPL14 NISCH ITPK1 PPP1R35 MRPL47 CNIH2 PWP1 ACADVL RTF2 NOP53 PPIB CREG1 PDCD6 ATP5ME MRFAP1L1 EIF3E DBNL TIAL1 AQR RPS18 PABPC1 TRIR DHX30 ZBTB33 ARF5 TBK1 TAF7 SUPT5H GRIK5 VPS29 ADPGK NDUFV1 OPN5 JTB YPEL5 UHRF2 FXR2 EEF1B2 MDN1 ARPC1A YIPF6 SHLD2 STK40 SELENOW DOLPP1 GOLGA4 STX12 NHP2 ERLEC1 RPL10 RNF111 CCM2 RAB2B PCNP LAMTOR5 ARPC3 GTF2A2 SNRNP27 WDR75 NUP35 EIF3F THAP4 R3HDM1 POLE3 DENND6A YAE1 BTBD1 DNAH3 EMC7 KXD1 TIMM8B ADRA1D NUP43 NGLY1 ITGAE NSUN5 HDAC3 TRAPPC1 TIMM9 FARSB PRKRA ZNHIT1 METTL17 BAZ1B HDAC6 ZDHHC16 SLC25A3 KCMF1 DHX32 RNH1 RPL37A PRKAG1 C11orf58 AKR1C4 KDM2B CARS1 ARL6IP1 NIT2 KANSL2 TYW1 MRPL33 HSPA9 MAD2L1BP FTL PCDHGB6 ADSL UFSP2 OR6V1 NUP153 SH3GLB1 RPL32 URM1 ALG2 EMC3 VOPP1 AIFM1 LMBRD1 TMEM126B BLOC1S2 OFD1 TMEM208 SULT1C2 HNRNPM UQCRQ ADD1 HEXA LSM3 SAP130 SUN2 ZFC3H1 RWDD1 PPP1R8 ATP5MC2 RPL4 SEC24C TRIM43 ATP6V1D MAP2K1 SRSF2 MRPL24 RPS17 C20orf141 STRAP CBY1 GBF1 ADNP GRSF1 MRPL49 C6orf62 EIF6 ZNF557 SELENON SHISA5 PPT1 TSFM PMPCA PPP1CC RPS16 FAM234A OR1I1 PTGES3 CCNI SOD1 MDH2 SERINC3 EEIG1 SSBP1 NAE1 TPRG1L APH1A GINM1 SPPL2A RBM4 DDX56 SNRPG ATP5PD CDC26 AP5M1 RHEB IARS1 DDOST TIMM10 GARRE1 NHSL3 MRPL18 PHETA2 GON4L NDUFB4 KHDC4 PSMG2 CNEP1R1 MPHOSPH10 ATP5PB DPF2 TMEM109 NUCLEOLIN H3-3A TMEM183A POGZ AGAP4 DDX10 SLC4A1AP TMA7 EIF3L LTAP1 CLK3 DYNLT1 PARP1 BANP GABARAP HSP90AA1 BCAS2 TMEM39A HEATR5B MGAT1 COX16 HGS RPL11 VAPA PARN DNAJC13 DDX27 VTI1B PLEKHM1 RPS19BP1 NDUFAB1 C11orf68 MPLKIP PTPN9 RBMX SF3B4 VIPAS39 DCAF12 GCC1 UTP11 BZW2 GPX4 MRPL22 HTRA2 TBC1D22A TRIAP1 TMX3 RPL23A OR9G4 CEBPZ RPL36 DUSP11 PCBP2 PTGER1 UBE4A BOLA3 ATXN10 ERMARD COQ10A PRORP AIMP2 SNX3 YIF1A SLC15A4 TMEM60 YTHDF1 PYGO2 TMEM50A EIF4A3 MAML1 SFTA2 JSRP1 CTNNBL1 ZBTB7A RPUSD4 IDH3B OR1K1 MFAP1 NDUFA8 SNX33 MRPL55 RPL23 PDIA3 CNFN NDUFV2 ZNF75A DHDDS CNBP HSD17B10 TWF2 RTCB EIF3I CUTA IMPDH1 ERP29 IK ZSCAN22 MRPL32 XRCC6 INTS3 OR6T1 TMEM126A SARNP SMIM12 SUMF1 ADAR SUMO1 GUCD1 CNP SLC71A1 VPS11 SPAG7 ATP5PO HSD17B12 CCDC50 HARS2 CTNNA1 MAPK6 WDR83OS NDUFS3 POP4 STARD3NL UROD ANAPC13 CHCHD1 COXFA4 MFSD1 VCP INO80E RACK1 LYPLA2 DDX41 CCL24 FTHL17 DYNC1LI2 INTS14 CRTC3 WDR70 POLR2B EIF4EBP2 NOC3L NDUFC1 ARL5A NDUFS2 RPL15 RPS27A UPK3B CTR9 HSPE1 RPLP0 SLC12A7 RPL39 CCDC51 AFG3L2 MMUT DYNC1I2 ABCF3 TATDN2 PRIMPOL BET1 BCS1L NDUFA9 RXFP4 SDR39U1 RETREG2 TM9SF3 PSMD4 DYNC1H1 LEMD3 ATP6V1F XPO1 RPS13 PTMA PHF5A PPIA DPEP3 OTOF ICMT SCAMP3 ZCCHC3 CDK4 ISCU PIP5K1C DDX50 ZC3H10 METAP1 TERF2IP PSMD10 PUM2 ZNF664 RPL41 SLC39A13 MRPS6 AQP12A ERCC3 EIF3H RCC1L VDAC2 RPN1 PCNT LYPLAL1 RAC1 HUWE1 ATP6V1G1 USP39 ZNF446 U2AF1 RNF20 TMBIM6 MRPS11 VMA22 GDI1 RAP1A BIRC2 RNPS1 TXNDC15 COPS5 ATG101 CDC42SE1 RAF1 SDAD1 SEC31A TRIP12 TRIM39 PSMD14 CAPZA1 WHR1 SP3 PLEKHO2 COA4 GLP1R EIF3K MNT CTCF ORMDL3 EAPP EIF2B1 COPB1 RPS7 TBCA ACTR10 ZNF582 SLC30A9 RPS24 GRWD1 RPL7 KCNE4 SNAP47 KCTD10 NUCKS1 DNAJC11 ATOX1 NDUFA3 DAP3 NPTN PPP6R3 PITHD1 HYAL2 TSLIG3A RPL38 DROSHA TTC19 RPL13 OCIAD1 CETN2 EIF3A SNRK ATP5F1A PI4KA IMP3 XRCC5 KDM1A ALS2 SELENOH ZCCHC8 TENT4A CNOT11 CPSF3 RO60 HNRNPA2B1 KRTAP4-11 TFIP11 PJA1 ATAD1 SF3B1 MYD88 NPC2 APMAP THAP8 GATAD2B PHOSPHO1 RDH14 SSU72 PHC2 SEC24B FAM50A STX10 C1orf198 MARCKSL1 TINF2 LEPROT SPECC1L PSMD7 PPIL3 PLCD1 TFG POLR2G SPCS2 HS1BP3 ABL1 DECR1 PSMA6 SMYD4 HNRNPH3 RPL8 COX8A GOLGA3 WDR45 PPA1 GGN RPS11 HINT1

Column: 1471-2105-10-42.nxml--BWH
Caption: control genes obtained from the ten breast cancer data sets is given in Table **3**  Top 50 control genes as resulting from aggregating the ten breast cancer data sets. Two genes – RPS11 and UBB – were selected as control genes and validated by RT-PCRRPL37ARPL27ARPS18RPL30RPL41CALM2RPL27K-ALPHA-1RPS11RPL39RPS13NACARPL23ARPS24HNRPA1RPL9RPLP1RPL32LAPTM4ARPS15ADYNLL1ACTG1TUBA6SRP14MYL6RPL24FAURPL31RPS15MTCH1UBBRPL37HMGN2RPS27GDF8RPL38RPS29SULT1C2RPL6UBCUBA52MRFAP1HNRPKPARK7PSMC1LOC158572RPS8ATP5A1EIF4HCD63
Genes (20): HNRNPA1 ACTG1 RPS18 RPLP1 RPL34 RPL30 RPS15A RPL31 RPL39 CALM2 RPL27A RPS24 RPL23A RPL41 RPS13 RPS29 RPL9 RPL37A RPS21 RPS27

Column: 1471-2105-10-42.nxml--EMC
Genes (20): CALM2 RPLP1 FAU RPS11 RPL32 RPL37A RPS18 RPS24 RPS13 SRP14 RPL27 UBB RPL30 RPL9 TUBA1B RPS15 RPL39 RPL27A RPS15A PPIA

Column: 1471-2105-10-42.nxml--JRH2
Genes (20): EEF1A1 RPL39 RPL30 UBB RPL41 RPL10 CALM2 RPL37A CFL1 RPS15A RPL27A RPL23A RPL32 RPS29 RPS18 RPS23 RPS24 PPIA ACTG1 RPS27

Column: 1471-2105-10-42.nxml--MGH
Genes (19): PCDH18 RPL5 SKAP2 RPL27A LAX1 ZNF557 MTCH1 PTMA SF3B2 GALE TPMT TCN2 SSBP1 ATP5MC2 ABCF2 PPP1R2 BRCC3 SND1 RPS3

Column: 1471-2105-10-42.nxml--NKI
Genes (20): RPL8 ARF1 PSAP RPL14 CCT3 MYL6 TUBA1B SQSTM1 CD81 DYNLL1 PCBP1 FAU OAZ1 UBB UBC RPL7A CALR RAPSN RPL3 KCNH3

Column: 1471-2105-10-42.nxml--STOCK
Genes (20): NACA RPL39 CFL1 CALM2 RPL9 RPS3A RPL24 RPS18 RPS15A RPL27A RPLP1 UBB RPL27 RPS13 RPL37 RPL30 RPL41 RPS11 RPS24 RPL37A

Column: 1471-2105-10-42.nxml--TGIF1
Genes (20): PPIA EEF1A1 RPL39 RPS18 RPL30 RPS23 TUBA1B RPL23A RPL41 TUBA1C CFL1 RPS11 EEF1G CALM2 HNRNPA1 RPL10 RPL37A ACTG1 RPL6 RPS3A

Column: 1471-2105-10-42.nxml--UNC
Genes (20): RPS11 RPLP1 RPS23 UBA52 RPS18 HNRNPM RPL37A TARDBP RPL11 HNRNPC NACA PCBP1 RPL36AL NEDD8 RPS15 RPL14 NDUFB8 ATP5MF NDUFB2 RPS10

Column: 1471-2105-10-42.nxml--UPP
Genes (20): RPL32 UBB RPL27A RPL37A DDX5 RPL27 RPS18 RPS24 RPS13 RPL9 RPL39 ACTG1 RPS11 RPS15 RPL41 CFL1 RPL31 RPL6 RPLP1 RPS27

Column: 1471-2105-10-42.nxml--EXPO-breast
Genes (20): RPL27A RPS21 CALM2 RPL37 RPL32 NACA UBB RPS11 HNRNPA1 LAPTM4A RPS29 UBA52 RPS24 RPL30 RPS13 RPL9 RPL31 RPS15 RPL24 RPS27A

Column: 1471-2105-10-42.nxml--Meta
Genes (20): RPL41 RPL32 RPL27 RPS24 HNRNPA1 TUBA1B NACA RPLP1 RPL39 RPS15A RPS13 CALM2 RPS11 RPS18 RPL30 RPL9 RPL23A LAPTM4A RPL27A RPL37A

Column: 1471-2105-10-42.nxml--Gene_symbol
Genes (49): PARK7 RPL27A HNRNPK DYNLL1 RPS18 RPL6 RPL38 TUBA1B RPS27 SRP14 RPL27 NACA HMGN2 RPS29 LAPTM4A TUBA1C MTCH1 EIF4H RPL24 RPL32 RPL31 HNRNPA1 RPLP1 MYL6 RPS15A CD63 RPS24 RPL30 UBB UBC RPS11 CALM2 UBA52 RPL39 RPS15 ATP5F1A MRFAP1 RPL37 MSTN SULT1C2 PSMC1 RPL37A RPL9 ACTG1 FAU RPL23A RPS8 RPL41 RPS13
